Paper: PMC8121921
Gene lists read by software from the paper's tables and supplementary files (Rummagene). Names were converted to human gene symbols, whatever the organism studied; row order is not kept.

Column: 41598_2021_Article_89192.nxml--MPA
Caption: ICHTHYOP (version 3.3)47 based on hourly fields forcing conditions produced by the RCP 8.5 (2092–2**1**)  Areas of each MPA used in this study, which the number of released particles launched from each, and the coordinates of the centroid in each locationSPSPMLFNARRCCCABTRCF
Genes (5): CFTR, FN1, THPO, RGN, AR
